Source: Rummagene, which extracts columns of genes from supplementary tables. Genes are given as human symbols even where the study used another organism, and not in the table's order.

Genes (16): ARID1A, BBC3, BCOR, DICER1, EIF1AX, IGF2, KDM6A, KRAS, LATS2, PDGFRB, PIK3C2G, RAD52, SF3B1, SMAD4, TERT, TP53
Column: v1.xml-Table_1-Gene

Genes (11): ALK, GNAS, IDH1, KDR, KIT, KRAS, PDGFRA, PIK3CA, RET, SRC, TP53
Column: v1.xml-Table_3-Gene

Paper: PMC8514156
